Paper: PMC7292296
Source: Rummagene, which extracts columns of genes from supplementary tables. Genes are given as human symbols even where the study used another organism, and not in the table's order.

Column: NPR2-39-301-s002.xlsx-hyper_in_blood-Gene_name
Caption: inspected in detail those genes showing DNA methylation differences in blood and saliva (Table **S1**)  Click here for additional data file
Genes (1073): MACROH2A1 NT5C2 ERICH1 ACP4 CD59 TOLLIP UBE2L6 AVPI1 ARG1 MEFV CD63 SLC7A8 ABCC2 CDC42EP4 PDLIM5 SERPINB5 TBC1D8 ME3 FAM53B ATP6V1E2 TRIM35 CARMIL2 FNDC3B NANOG ABCC1 FBXL18 PRAG1 SAMD12 GALNT3 REN CMIP RALGAPA2 VIT NTRK1 VSX1 BAIAP3 C1QTNF4 CREB3L2 JAK3 MMS19 FYB1 AMPD3 MICALL2 BAIAP2 DOP1B KDM4B MAPK14 MNMIP1 SIRPA VRK2 LTBP3 F2RL2 TP53BP2 GNA12 SLC67A1 GTF2IRD1 SMARCC1 HDAC7 CCDC33 TDP2 IL1R2 MAB21L3 TNK2 CLCF1 RAC1 AP3S2 GRK5 LRMDA CFAP45 UNC5D AFF1 NEIL2 STK39 NCOR2 RNASE7 INAVA TTC7A SORL1 PLEKHO2 RREB1 ACAD8 SULT4A1 MS4A6A LIMD1 SEMA6B TP73 PRDM16 SYNPO2 FER1L5 ACSF3 ZC3H7B TRIM62 ZC3H3 EHBP1L1 MED21 SLC39A10 NXF1 COLGALT1 PITPNM2 HOXA3 GFI1 NYNRIN PPM1H CDCA4 TAGLN3 ENTPD1 TMC8 MBNL2 SLC45A4 FGGY MAD1L1 SPIDR ATP2B4 MST1R SLC43A2 COL28A1 GNA11 CRY2 DOK7 TRIM10 DGKZ CEMIP2 SENP6 EBF1 PDE4DIP CSNK1E ARID3B PHC2 PCMTD1 ACAP1 APBA2 UBASH3B GLRX2 C11orf16 TFEB RAB34 DRC8 ANTXR2 SLC11A1 S100A6 MPO RAB38 LRG1 OPA3 ASB6 TRPC4AP MED8 RIN1 NCS1 NEURL1B NDUFS2 EXOC3 HAPLN4 ARVCF AMZ1 TYRO3 CAMTA1 ACTN4 GRB7 TRIM24 RNF212 EFCC1 IRAK2 PRTN3 MAPKAPK2 CDT1 PUSL1 CFAP65 WWC1 ANKRD11 PRXL2A RNF135 NEURL4 ATXN7L1 DOCK1 RALGDS RBM47 BCL11A S100A12 DTX1 KLC2 LPGAT1 SLC43A3 VWA8 KDM4A PRDX6 MFSD2A FAM193B KLHL27 TSC2 MCC PKD1L1 ADPRHL1 TPRA1 GPD2 RGL1 HSD17B2 BABAM2 ABCD4 MLLT1 MARVELD2 KIF26A HRH1 PACS2 ITGB1BP1 VANGL2 RING1 NEIL3 PML HOXB4 ST3GAL5 MICAL1 RNH1 TPPP RIN2 NFIL3 ANG ZBTB20 BRD4 DHCR24 DNASE1L2 CD247 ITPR1 PFKFB3 TREX1 ANKRD22 PLCB3 CASKIN1 CDKAL1 STK24 IL18 NT5DC2 PPARGC1B MAP2K6 NEDD4 TMEM182 LRIG1 VAC14 RBMS1 NDE1 MAFG BAHCC1 CACNA1C MYLK RFTN2 CPSF3 RAPGEF3 SFN ATP11A ITPR3 RNF222 ZNF471 DAAM2 RABGEF1 AGO2 RBFOX3 SLC25A24 PSTPIP2 ZBTB7A DYRK4 SECTM1 NCKAP5L FOXK1 CHMP6 BLCAP FUT3 UAP1 VOPP1 SERPINB2 RGS20 REM2 SBNO2 TSPAN3 CNDP1 FAM221A FGR MNT TMEM40 MGRN1 TACSTD2 AP3B1 TCHP CHL1 CYB561 RAB40C CHLSN NUMA1 HOXB9 AACS ZEB2 GALNT5 GATAD2B DPH5 ITGA5 SCGB2A1 SH3RF3 CCNH EPS15L1 SHC1 NAPRT CRMP1 CSTA RGL2 CCDC42 RCCD1 MAML1 IGF2BP3 CYB5R2 BSN SMOC2 LRP3 METRNL GXYLT1 WDR27 DHRS9 CYBC1 SEC14L1 TMEM91 TOR4A SYNE1 LOXL1 SLC25A42 ALDH3A1 DAAM1 SLC20A2 MACROD2 KCNIP4 EOGT DHRS3 PIK3R2 CAPN1 OSBPL5 FXYD3 PTCH2 ITCH UPP1 DGKG DPM2 SETD5 ETV6 CASP6 MVB12B PILRA ENDOD1 SHB IRF9 ZBTB22 FOXO3 WDR81 DHDDS ADGRG1 NCK1 SHANK1 PLEKHG7 MAGI1 WLS TSPOAP1 JDP2 DAPP1 PIK3R1 NFIA THRA CRIM1 CCDC9B GPR161 TRIB3 CBLN4 CTBP1 CABLES1 SPEF2 DTNB DHX16 TUBA1C TRNP1 GPT2 FOXD2 MEGF6 AGAP2 AGAP1 SLC7A5 UBAC2 LYZ SLC16A3 LGR4 CCNY NFASC IFI27 ZNF710 IQSEC1 RTN4RL1 SLC7A7 CRYL1 CA12 CLCC1 SIX5 LSP1 DDAH2 TRIP6 THEM6 MRPL58 PTPN12 PANX1 INSYN2B P4HB PTPRE PPT2 CHN2 NDRG1 RAB11FIP3 ELMO3 GGT6 METTL9 SSH3 SLF1 GRN BAIAP2L2 PLEKHG3 FAXDC2 RNF144A ITPK1 CEACAM6 HIPK4 SLC25A47 JARID2 LIN54 GRK2 MAPK8IP3 SETD1B CELSR1 EIF4E3 LNX1 FEZ2 TEX2 GRIN1 DENND3 ABTB3 SCHIP1 FBXO34 IL21R RASA3 ALS2CL ASCC2 SAMD13 EVI5L GPX3 FOXI1 PDZK1IP1 SHROOM3 ADSS2 CFAP418 ARMC8 NET1 TPD52 LTBR CSGALNACT1 SGMS2 PKD1 MPZL1 AOPEP KIF21B SLC23A1 CPEB3 LSG1 CD302 ACOX3 BRI3 ITGB7 SS18L2 RARRES1 CALR FBXL13 SLAIN2 SH2D3C NECTIN4 SLC25A33 DEF6 CDH5 ELOVL6 SNTB1 NFATC1 MRM3 CDK5RAP1 PPP1R15A CATSPER4 ZBTB48 RPTOR P2RX1 SLC12A4 PLD1 CTF1 RAB37 SLC2A5 RAB1A SLC39A13 ZCCHC14 SLC6A6 CTNND1 AHNAK ATP5F1A COMT ELL2 SIK3 AIFM2 ERLIN1 MXD4 ANXA2 NFATC4 FLII S100A8 RFX1 RBFOX2 KRT23 ACP3 LRP5 BRD3 CASQ1 BCL2L15 RGS12 TMEM100 PCGF3 RXRA CLCN1 MAML2 HSPA4L HDLBP FAAP20 PIWIL2 MICALL1 ACTN1 MDH2 SKI PHKG1 SCNM1 RASAL3 IL1R1 EFR3B IGFBP6 ARL4D KIAA0232 SLC25A37 LPP NFIC USP3 SYNGAP1 UBE2I DNAH3 BFSP2 TSNARE1 NOTCH4 TRPM2 ECE1 MORN1 KLF5 UBTD1 TCEA3 SYNPO SEL1L ZMYND8 TGOLN2 ADAMTS14 ALDH3B1 SGPL1 SULT2B1 IL19 DAZAP1 MGP CASZ1 LDAF1 PHLPP1 VPS13D MED24 ARID3A OVOL1 ZFHX3 TSPAN13 C8orf76 PRSS8 RIN3 VAV2 ERGIC1 PRSS27 LY6G5C SH3GL1 NCK2 LAMB3 B3GNT2 PKM ARMH3 SSBP3 BMF STK40 RARA TENT5A CLINT1 CEBPA LY6K ENG NRN1L CAMSAP3 THADA C2orf68 ATP6V0C HCAR3 TK1 ANKS3 KIF13B KCNQ1 IL24 STYK1 HIP1 PRNP FLI1 PDLIM4 NCEH1 KCTD4 TMEM51 STX5 SSBP4 SLMAP FCGRT PER1 ATP2A2 VAT1 MGAT3 ODAD4 RCVRN FER ANTXR1 DCAF5 ADAP1 PHYH CLDN4 MCM2 TMEM205 PFDN5 OR2B11 CNR2 ESYT2 HOXA5 SLC38A10 ANKRD37 DMPK SFSWAP TANGO2 NUP93 ZC3H12D SH3BP2 XDH AHDC1 PITPNA ATP2C1 VAV1 PARVG GPIHBP1 MGLL STIM1 TRPM6 LMTK1 MORC3 RIPOR3 EBPL PHLDB3 TNFAIP6 PRDX5 C2CD2 PLCH1 DBNDD2 CCDC167 MBD6 DENND1C JAKMIP3 GPSM2 DDR1 SORBS1 TOMM70 LAMA5 CMSS1 ELN SLC10A1 SH3PXD2B RAI1 FERMT3 COL9A3 MAP4K1 GNAI2 H6PD RAB13 SLC5A10 SIRT5 LTBP1 CHD5 CDCP1 WDFY1 CALML3 BTBD3 SCNN1A LRRC4 APMAP ARHGEF3 CAMKK2 ELFN1 POR ANKS6 MPRIP KCTD1 MIB2 SP1 BMPR1A LINGO3 ADAM8 ITPRIPL2 HIPK2 C8orf58 EDAR TIMP2 SLC7A1 SF3B1 GSN CD37 SPTBN1 GPSM1 TOR3A RORC RPS6KA1 QSER1 AHCYL1 PDE6A ANKFY1 RCOR1 JMJD7-PLA2G4B KLC1 MYOF KDM6B IRF7 MBNL1 CAMP NRP1 CSNK1G2 SOX11 PNKD IRX2 AP2A1 SDCBP2 NHERF4 CDH23 TCTN3 CACNA1H NCOA4 PFKFB2 SLC8A1 TSPAN16 PLPP3 SLPI TUBGCP6 HTRA4 FUT4 PLXNB2 ARK2C STAB1 CBFA2T2 SLFN13 IMPDH1 KIF3C DEFB1 CNTFR ARHGAP27 ULK4 PWWP2B AZU1 ATOH8 PGD IL1RAP KMT5A HLX TERT TMEM240 RAB36 S100P ITPRIP ZNF827 NFIX MGAT5 MAML3 TCF7L2 TNFSF13 NFATC2 ERC1 MEIS1 S100A9 CAST SLC25A30 CIMIP2B CCDC88B CLASP1 CAMK2G COL16A1 TNS3 MIA2 LIMS1 VGLL4 TALDO1 ERBB2 OTUB1 AARSD1 NEK6 BGLAP GARRE1 SMAD3 LY6G6D CLDN19 SLC16A5 PXK BRSK2 H1-0 CACHD1 TNFRSF10C MISP UBE2O P2RY2 LYNX1 LRRC2 PRKRIP1 PMEL SYTL3 RAP1GAP IL17RC CIT WDR43 ZBTB47 TTC12 CHRM3 ITSN2 IGF1R ERI3 MED16 SLC44A2 PXDC1 SLC23A2 KIAA0319L FLYWCH1 USP12 ANAPC10 SCEL FSD1 XXYLT1 ARHGAP1 IFT140 AGTRAP SAFB2 TSPAN14 PNPLA2 BDH1 RAB25 VPS53 SORCS2 ELMO1 TBC1D2 DUSP15 TNNT3 ZNF496 ASGR1 CDH1 FCMR PEDS1 LFNG THBS1 INTS1 G0S2 NKIRAS2 SH3PXD2A SLC49A3 SCN2B NRXN1 PSMG3 PCCA RHEB RUNX3 WIPI1 STK35 PLEKHG5 NINJ2 TWSG1 SLC49A4 SNX29 EDARADD ZFYVE21 IPCEF1 GFUS C6orf132 TACC1 SIPA1 MFSD12 ITGB4 CHI3L1 TBCD TOGARAM2 PHAF1 ANKS1A ZNF462 KCNQ2 ACIN1 VPS37C EHF KIAA0753 GNAI3 SDK1 MAEA LTK CXXC5 AUH ESD PRDM8 SLC2A9 SLC12A9 CYREN VPS18 MRPS35 TTYH3 NAPA HDAC4 DIP2C DOCK10 GET4 MAPK15 PROM1 COL23A1 TNXB CEP162 PKP3 GSTA4 PIK3AP1 ZNF385A MUC2 OSCP1 ARHGAP22 SPRED2 ACLY LGALS3 DEPDC5 CMTR1 TMEM79 KSR1 TMEM8B AHCY IFNGR2 SMIM15 COL26A1 SMG6 WDFY2 CYB561D1 CBFA2T3 NR2F6 ETS2 LPO XRCC3 NBEAL2 CXCR2 SLC9A9 PPFIBP2 MMP14 SERPINA1 CD6 COL5A1 RNF220 PDXK SRC CORO1B SLC16A8 C1QTNF6 GSE1 PC SQOR NRXN2 SLFN12L ANGPTL6 SLC25A23 PPCDC ZMIZ1 DOT1L MROH6 ELANE ATF7 SLC9A3 MAST4 CCDC30 AKAP8L LY6D ARHGAP10 LRRFIP1 KIAA0513 IQCE TSPAN5 SERTM1 BACH2 NISCH TNNT2 ARHGAP15 ACSF2 AQP9 ENO1 LYST SH3TC1 ZFAND2B MYH11 KNDC1 TGM5 GSDMC ZNF438 ANXA13 PHRF1 CCDC88C PLCB2 EXT1 TCF7L1 PI3 WWTR1 DLEU7 EPAS1 LDLRAD4 SLC12A7 PRKAR1B CEP85 SCARB2 FAM162A YPEL2 SSTR4 LZTS2 HPS4 MTURN AGXT SERGEF AVIL XPNPEP1 PGLYRP4 SHANK3 PRKAR1A PLEC GDF5 SLC9D1 MAP3K20 ZNF395 TRNT1 MAP7D1 CRLF3 FCHO1 GFOD1 EIF4G1 ROGDI SYNGR1 CAPN2 RAB31 DYNC1LI2 C12orf71 SLC6A3 HIVEP3 RUNX2 SPNS2 DNAJC17 EPN1 B4GALT5 ACACA TENT5C TBC1D14 PCYOX1 DIO3 STK38L GANC FARS2 DOCK2 CAB39L LCN2 TRIM26 CD9

Column: NPR2-39-301-s002.xlsx-hypo_in_blood-Gene_name
Caption: inspected in detail those genes showing DNA methylation differences in blood and saliva (Table **S1**)  Click here for additional data file
Genes (547): GDNF TRAF3IP3 CLEC2D FAM107B CNR2 ARHGAP15 UXS1 PARVG SIGLEC12 KCTD7 PNPLA7 HIC1 IFFO1 ARHGEF10 WNT5A FERMT3 FMNL1 AHRR LY9 SPNS3 TENM4 MS4A1 WIPF1 KLF2 DRC4 TLK1 LMTK2 CACNA1C ITGA4 PLEKHA4 PPP1R16B SMTNL2 TBX2 KCNK12 CD58 PIK3CD CARD11 HLA-E CCL25 USP22 CDC42EP1 PRRX1 AFF3 ZC3H12D GATA3 ARHGAP30 CCDC57 PTPRC CD5 APOBR SLIT1 DMTN PSD4 CORO1A NLRC3 MMRN1 GPR65 IRX1 FAM43A GMFG LY86 GMPR TMEM63A RPS6KA2 CYFIP2 FCER1G LAMA3 RORC CSK SH3BP2 ARHGAP23 LCP1 ARHGAP26 PPP1R18 ZNF608 SEMA3B PLD4 TFAP2E NOP53 SDCCAG8 IRAG2 S100A4 SH2D3C MOB3B RFFL AQP2 COL9A1 SHISAL2A SORBS1 LCK SORCS2 TACC1 SLC9A3 ZNF791 RHOH ABCC1 ISCU ADORA2A RNF207 PLCL2 GP1BB ZNF609 TAP1 HAVCR2 KCTD5 PITPNC1 TC2N TTLL8 PIK3R5 CAPN2 PIK3CG JAK3 OCA2 PTPRCAP CHRNA3 SIPA1 JCAD MACROD1 TGFBR2 PRDM14 PLEC RAP1GAP2 ASS1 MYO1G DLX4 TMEM140 KSR1 NPR3 POU2AF1 CDC25B PARD3B IL18BP PLEKHA6 CD69 TRMT1 RNF39 CORO1B FCMR LAG3 STX6 CHST12 CRACDL SIM2 RTN4RL1 TRERF1 ANKRD23 GIMAP6 FAM110B KCNQ1 IRAK2 DRD4 GRM6 EMP2 UBXN11 WNT3 RGS1 EVL FYN LAPTM5 RGS19 BST1 RTEL1 CCDC177 IRX5 TEAD1 TCP11 SLC22A15 PRAG1 HCAR1 ABHD12B ARRDC2 UBASH3A GASK1B ZAP70 EXD3 MLC1 KCNC1 HTRA1 COL11A2 C11orf21 CD300LD ABCB1 SYN3 DOCK6 BATF CAPZB NCKAP1L GAREM2 LIMK1 SORBS2 CCDC69 C10orf105 SLA MEIS2 SAA2 TBCD ITGAL STK16 NMT2 ERICH6 PRF1 SCML4 ADRA1B USP36 MYLIP PTPN7 CDH17 LYRM4 ZNF718 GDF6 UBAC2 TGM5 PANX2 CD247 RBM38 BST2 DUSP10 AKAP13 NXN LIMD2 CDC42BPB PASK SLC38A10 ZNF853 MED12L POLR1A TNK1 RCSD1 NCOR2 SIGIRR C6orf132 TBX1 PSMB8 PNMA1 ICAM2 GPRIN1 HDAC4 TNF KDM4B NRROS CBFA2T3 PALLD GLRX NKPD1 ANXA2R ACAP1 PPAN MAEA MEF2D ITGB7 IL23R WDFY4 CDC42EP3 RBM33 BARX1 RAPGEF1 CUEDC1 AAK1 DMRTA2 CELSR1 TSPOAP1 SNX11 MAML2 CASZ1 AIP ETS1 RASA3 ATP2B2 OPLAH TACC2 TSPAN9 DIP2C AP3M2 GLI3 ARHGAP9 ANKH IL22RA2 TBC1D10C PAG1 EVI2A SLC1A2 DLX5 ROBO3 MAP3K6 TG KCNAB2 FLOT1 DIABLO ARHGAP25 HTT NEDD9 DENND1C USP25 SLC6A1 CLIC6 SDE2 MTSS1 CIROZ OTX1 LTA RTP5 SNX20 RCAN3 LCP2 WNT6 SELPLG LAX1 DCHS1 USP7 IRX4 TPPP3 GIPC1 ANO2 IL2RA CCDC88B CST7 AJAP1 NUP210 WDR81 PIK3R6 HLF PAX1 UBTF WNT3A OSM ALOX5AP CLIC5 ZDHHC1 SPEG EMP3 ABLIM2 PLAAT2 PAOX ARHGAP45 ITGB2 HPCAL1 RNF166 ARID5A PRRT4 ATXN7L1 DOCK8 FSD1 MYOM2 CLEC14A ST3GAL1 S1PR5 RNF216 BTN3A3 PRODH EHD1 CAMTA1 TNFRSF1B E2F6 STAP2 ARRB2 CHST11 E2F1 RHOF STAR FNBP1 BORCS8-MEF2B JARID2 TMEM121B CDH3 DTX1 RADIL SSH2 SLC12A8 TTLL10 ITGB4 LRRN2 RFTN1 WNT7B FLI1 PIEZO1 TMC6 BIN2 VAV1 TSPAN32 SLA2 C16orf54 FCHO1 CYTIP CXCR6 TMC8 RUNX3 IL17RE IL10RA PKN1 SPN FOXI1 MAD1L1 ARHGEF4 TIPE2 RASSF5 RGS10 PADI4 IL12RB2 UBXN10 ZNF365 KLHL6 ECE1 COL5A1 BID CD6 INPP5D LMX1A LRRC24 RPTOR ADCY9 IKZF1 PAX8 NFATC1 SEZ6 PPP1R13L DNMT3A COL18A1 LMX1B METAP1D PCED1B PLCB2 RUNX1 KCNK16 PRR5L TBC1D4 F2RL3 BIRC2 ANKRD11 SLC75A1 OBSCN FGF19 KLHDC7B PRICKLE1 CARD8 ICAM3 OSBPL5 TXK NFAM1 NCK2 ARHGEF3 TNFSF8 DAPK2 ARID3A GFOD1 PHACTR1 HCLS1 SKI GPRC5C STK32C FAM78A KRT7 ADGRD1 IL16 TMEM131L ITM2C WDR1 SLC39A11 S1PR4 FOXP1 FZD10 MAML3 LAT TNRC18 CDK11B VWA7 TESPA1 LSP1 CTNNA2 OSR1 MGAT1 LBH RAB11FIP1 GRAP2 PRKAR1B PCSK6 NXPH4 IGFLR1 CLSTN1 TRAPPC9 SYTL3 CD37 LRRC15 CFDP1 CPNE5 PTPN6 FOXP4 PFKFB3 BCL2L11 PHLDB1 C2CD4D STAT5A MOB3A FAM81A BIN1 CA6 FRAT1 TNFRSF25 ZFHX3 DOK2 PPFIA1 IL32 CCDC92 ANTKMT HLA-DMB NEUROG1 NRG2 CYBC1 QTGAL NR3C1 AGAP1 PLXND1 SNAP47 GZMA CCR7 SDF4 ADD3 TP73 KCNQ4 PPP3CC PROCA1 SMOC2 LAIR1 FBXO2 PCDHGA4 SYT9 NIBAN3 CLNK ARAP3 OGFOD3 ISG20 ELOVL5 NR2F2 COL4A2 ELMO1 FASLG SOD3 ABI3 CRLF1 CACNA1A UHRF1 CD93 PIP5K1C TNFRSF4 HELZ2 NFIX HSF4 SHROOM1
